Paper: PMC4901342
Gene lists read by software from the paper's tables and supplementary files (Rummagene). Names were converted to human gene symbols, whatever the organism studied; row order is not kept.

Column: srep27702.nxml--Gene
Caption: APOBEC expression and OS, as increased mutations correlate with response to platinum in UC18 (**Table 4**)  APOBEC overexpression correlation with PD-L1/PD-1 and OSP-vlaueAPOBEC3AAPOBEC3BAPOBEC3CAPOBEC3DAPOCEC3F_aAPOBEC3F_bAPOBEC3GAPOBEC3H
Genes (6): APOBEC3A, APOBEC3B, APOBEC3C, APOBEC3D, APOBEC3G, APOBEC3H
